Paper: PMC13516359
Source: Rummagene, which extracts columns of genes from supplementary tables. Genes are given as human symbols even where the study used another organism, and not in the table's order.

Column: v1.xml-Table_8-Molecular_Targets
Genes (23): MAOB, CDK2, MAOA, NOX4, XDH, PTGS2, FLT3, PTK2, EGFR, MMP9, AKT1, CDK6, AXL, SRC, F2, PLK1, CXCR1, ALK, NEK6, MET, CDK1, SYK, PIM1
